Paper: PMC7018569
Gene lists read by software from the paper's tables and supplementary files (Rummagene). Names were converted to human gene symbols, whatever the organism studied; row order is not kept.

Column: v1.xml-Table_1-MUCIN
Genes (8): MUC1, MUC4, MUC16, MUC15, MUC22, MUC17, MUC12, MUC13

Column: v1.xml-Table_2-MUCIN
Genes (9): MUC16, MUC22, MUC12, MUC13, MUC15, MUC1, MUC17, MUC4, EMCN

Column: v1.xml-Table_3-MUCIN
Genes (13): MUC2, EMCN, MUC12, MUC16, MUC6, MUC5B, MUC1, MUC4, MUC7, MUC21, MUC17, MUC15, MUC13
